Gene lists read by software from the paper's tables and supplementary files (Rummagene). Names were converted to human gene symbols, whatever the organism studied; row order is not kept.

Genes (76): TCAP, SLC6A6, TGIF1, FMR1, CHCHD10, FHL1, CHRND, LPL, SERPINE1, CHRNE, PTX3, CCN1, TNNC1, ANKH, COLQ, EGR1, BMP5, GTF2IRD1, PNP, KERA, STMN2, SDS, TNNT1, MYBPC1, MOCOS, ZFP36, CST6, TSPAN12, SIM1, ADAMTS1, WDR62, ADAMTSL2, IDH2, PLN, GJA1, BCR, SIX2, MYL3, TPM1, AQP4, LGI1, JUNB, SLC20A2, SACS, ATP2A2, ZC3H12A, GADD45GIP1, ME2, KCNH2, COQ8A, CSRP3, GADD45A, CASQ2, PFKFB3, NPNT, SLC7A8, ARX, EYA1, ERRFI1, JUN, DRC1, FST, PITX1, HR, NFKBIZ, TBX1, ICAM1, ZIC1, SMPX, PITX2, ESRRB, SLIT2, RAPSN, TNNI3, EGR2, PLCB1
Column: 12864_2025_11282_MOESM5_ESM.xls-All_DEG_final-Gene_Name

Paper: PMC11773938
